Paper: PMC11587547
Gene lists read by software from the paper's tables and supplementary files (Rummagene). Names were converted to human gene symbols, whatever the organism studied; row order is not kept.

Column: 12887_2024_Article_5245.nxml-Table_1-Gene
Genes (38): ACVR1, AFF3, ATP1A3, ATP7B, BBS1, CLTC, CTNNB1, DHX30, DMD, FBXO11, FOXG1, FOXP1, FOXP2, GABBR2, GALC, GJB2, GRIN1, ITPR1, KCNB1, KIF1A, MECP2, MMACHC, MTRFR, PAH, PIK3R2, PPP3CA, PTS, SETBP1, SMN1, SMPD1, SPG11, STXBP1, TAOK1, TCF20, TCF4, TFE3, TUBB4A, ZEB2
